Gene lists read by software from the paper's tables and supplementary files (Rummagene). Names were converted to human gene symbols, whatever the organism studied; row order is not kept.

Genes (6): ARHGAP4, IRAK1, MECP2, NAA10, RENBP, TMEM187
Column: v1.xml-Table_1-Unnamed_2

Paper: PMC3567234
